Paper: PMC9575690
Gene lists read by software from the paper's tables and supplementary files (Rummagene). Names were converted to human gene symbols, whatever the organism studied; row order is not kept.

Column: Table2.XLSX-SupplementaryTable2_pyrop_COAD-Gene; Table2.XLSX-SupplementaryTable2_pyrop_ESCA-Gene; Table2.XLSX-SupplementaryTable2_pyrop_LIHC-Gene; Table2.XLSX-SupplementaryTable2_pyrop_LUAD-Gene; Table2.XLSX-SupplementaryTable2_pyrop_STAD-Gene; and 19 more
Caption: Click here for additional data file
Genes (56): AIM2, APIP, BAK1, BAX, CASP1, CASP3, CASP4, CASP5, CASP6, CASP8, CASP9, CHMP2A, CHMP2B, CHMP3, CHMP4A, CHMP4B, CHMP4C, CHMP6, CHMP7, CYCS, DHX9, ELANE, GPX4, GSDMA, GSDMB, GSDMC, GSDMD, GSDME, GZMA, GZMB, HMGB1, IL18, IL1A, IL1B, IL6, IRF1, IRF2, NAIP, NLRC4, NLRP1, NLRP2, NLRP3, NLRP6, NLRP7, NLRP9, NOD1, NOD2, PLCG1, PRKACA, PYCARD, SCAF11, TIRAP, TNF, TP53, TP63, ZBP1

Column: Table2.XLSX-SupplementaryTable4_cor_genes-SCYL3; DataSheet2.xlsx-SupplementaryTable4_cor_genes-SCYL3
Caption: Click here for additional data file
Genes (608): AASDHPPT, ABI2, ABL2, ACAD8, ACVR1B, ADCK5, ADCY6, AKT1S1, AKT3, ALKBH8, ALS2, ALYREF, AMN1, ANAPC11, ANKAR, ANKRD44, ANO6, ANXA5, AP1S3, AP2S1, APLP2, ARCN1, ARF3, ARHGAP30, ARHGAP32, ARHGDIA, ARHGEF1, ARHGEF11, ARHGEF12, ARID2, ARL16, ARMC7, ASB8, ASPM, ATAT1, ATM, ATP5F1D, ATP6V1C1, AZIN1, B4GALT3, BACE1, BATF3, BBC3, BCL2L12, BCL9L, BIRC3, BLTP3A, BLZF1, BMPR2, BOP1, BTN2A1, BUD13, C1orf54, C1orf74, C3orf38, C8orf33, C8orf76, C8orf82, CACNB1, CACYBP, CAMSAP2, CAND1, CANT1, CAPRIN1, CARD16, CARMIL1, CASP10, CBL, CCDC137, CCDC15, CCDC61, CCDC97, CCL4, CCL8, CCNT1, CCNYL1, CD180, CD244, CD247, CD3D, CD3E, CD3G, CD46, CD48, CD84, CDC42SE2, CDC73, CDK11B, CDK5RAP1, CDKN2AIP, CDSN, CELA2B, CENPL, CEP164, CEP350, CEP44, CEP68, CFLAR, CHD6, CHRAC1, CLDND2, CLIC1, CLMP, COMMD5, COMMD7, COPA, COX6C, CPNE3, CPSF1, CREB1, CRTAM, CTSC, CUL5, CWF19L2, CXCR4, CYBC1, CYC1, CYTH2, DARS2, DCAF13, DCTD, DCTN6, DCUN1D5, DDR1, DDX23, DDX59, DDX6, DEDD, DEDD2, DENND1B, DGAT1, DHDDS, DHX34, DHX35, DMAC2, DNAJC10, DPAGT1, DSTYK, DUS1L, DUSP12, E2F5, EEF1D, EHMT2, EIF2AK3, EIF2S2, EIF3G, EIF4A3, EIF4E, ELK4, ELMO2, ELOC, ELSPBP1, EMB, ENOPH1, ENY2, ERCC1, ETAA1, ETFB, ETV3, EXOSC4, EXTL3, FAAP100, FAM117B, FAM174C, FAM20B, FASLG, FASTKD2, FAT1, FBXL6, FBXO3, FBXO8, FCER1G, FCGR1A, FCGR2A, FCGR3A, FCRL3, FCRL5, FCRL6, FDX2, FIRRM, FIZ1, FKBP14, FKBP9, FLOT1, FTSJ3, FYRD1, GABBR1, GEMIN7, GFUS, GGCT, GLI4, GLS, GMNN, GORAB, GPAA1, GPNMB, GPS1, GRINA, GRWD1, GSK3A, GSR, GSTCD, GTF2E2, GTF3C3, GZMH, GZMK, H2AZ1, HEXD, HMBOX1, HMGA1, HMGB2, HMGN4, HNF4G, HNRNPD, HSF1, HSPBP1, HYCC1, HYCC2, HYOU1, IER3, IFI16, IFT52, IL10RA, IMMT, ING2, INO80D, INTS8, INTS9, IPO9, IRAK4, IRF3, ISOC2, ITGAV, ITPKB, ITPR3, IVNS1ABP, IZUMO2, JOSD2, KANSL1L, KBTBD2, KCMF1, KCNJ10, KCTD18, KCTD2, KDM3A, KDM5B, KIF13B, KIF14, KIF21A, KIF2A, KIFAP3, KIFC1, KLHL12, KLHL20, KLHL7, KLK15, KLK5, KMT2A, KMT2D, KPTN, L3MBTL1, LAMC1, LAMTOR3, LANCL1, LAPTM4B, LBH, LEMD2, LEMD3, LENG1, LIG1, LIMA1, LONRF1, LPIN3, LRIG3, LRRC14, LRRC45, LTB, LY9, MAD2L1, MAF1, MANBA, MAPK13, MARS2, MBOAT7, MCUB, MDM4, MED4, METTL13, METTL23, METTL2A, MFN2, MIF4GD, MNDA, MOB4, MPND, MPZL1, MPZL2, MPZL3, MRPL13, MRPL54, MRPL58, MRPS23, MRPS7, MTDH, MTMR2, N4BP2L2, NAB1, NARF, NAT14, NAT9, NCAPD3, NCKAP1, NCOA3, NCSTN, NDUFA11, NDUFA3, NDUFAF6, NDUFB9, NDUFS7, NEDD8, NEK2, NEK7, NFE2L3, NFRKB, NIF3L1, NIPAL2, NKAPD1, NLRC5, NLRX1, NME7, NOSIP, NPAT, NPLOC4, NRM, NSMCE2, NT5C, NTAQ1, NTRK1, NUAK2, NUCKS1, NUDT3, NUF2, NUP35, NUP62, ODR4, OGFOD3, OLFML2B, OR2H2, OSBPL3, OSGEPL1, OSGIN2, OXLD1, PABPC1, PAFAH1B2, PARP10, PCSK7, PCYT2, PDHX, PEA15, PEX2, PIGC, PIGM, PIH1D1, PIK3C2B, PIKFYVE, PIP4P2, PLA2G12A, PLA2G4A, PLB1, PLEKHF2, PLEKHM3, PLEKHO1, PMS1, PNKP, POGK, POLD1, POLR1A, POLR2K, POLRMT, POU2F1, PPHLN1, PPP1R12C, PPP1R15B, PPP1R16A, PPP1R18, PPP2CB, PPP2R1A, PPP3CA, PRDM10, PRKAG1, PRKD2, PRMT1, PRPF31, PRPF40B, PRRC2A, PRRC2C, PRTN3, PSMC5, PTOV1, PUF60, PUS7L, PYCR3, PYHIN1, R3HCC1, RACGAP1, RALGPS2, RALY, RAPGEF5, RASAL2, RBBP5, RBIS, RBM7, RC3H1, RCOR3, RCSD1, RDX, RECQL4, RECQL5, RESF1, RFNG, RGS1, RGS18, RHOQ, RIPK2, RNASE6, RNF19A, RNF2, RNF214, RNF26, RO60, RPAP3, RPE, RPIA, RPL13A, RPL18, RPL28, RPL30, RPL36, RPL7, RPL8, RPS11, RPS15, RPS19, RPS28, RPS5, RPS9, RUMY1, RUVBL2, RWDD4, S100A4, SACK1D, SACK1H, SAP30BP, SCAF1, SCRIB, SDF4, SELL, SEMA4A, SENP1, SESTD1, SF3B1, SFT2D2, SGO2, SH2D2A, SHARPIN, SIDT2, SIK2, SIK3, SIRT7, SKAP2, SLAMF1, SLAMF6, SLAMF7, SLAMF8, SLC25A37, SLC2A13, SLC33A2, SLC37A2, SLC38A10, SLC39A10, SLC39A3, SLC39A7, SLC41A1, SLC52A2, SLC8A1, SMARCD1, SMG7, SMG9, SNRNP70, SNRPD2, SNX19, SNX25, SOAT1, SOX13, SOX4, SP4, SPAG1, SPATS2, SPATS2L, SPCS3, SRP68, SRPRA, ST8SIA4, STAU2, STK4, STOX2, STT3A, STX6, SUCO, SUPT4H1, SWT1, SYNGR2, TATDN1, TBCD, TBCEL, TCF19, TEPSIN, TFPT, TIFAB, TIGD5, TIPE2, TIPRL, TLR3, TMEM183A, TMEM237, TNFAIP8, TOMM40, TOP1, TOP1MT, TOR1AIP1, TP53TG5, TPD52, TPR, TRA2A, TRAK2, TRAM1, TRAPPC11, TRAPPC4, TRAPPC9, TRIM28, TRMT1L, TSEN34, TSEN54, TTC24, TUBA1B, TUBB, TWF1, U2AF2, UBASH3B, UBE2M, UBE2S, UBE2T, UBE2W, UBE4A, UBR5, UCHL5, UCK2, UFM1, UHMK1, UQCRB, USP21, USP28, USP39, VAMP4, VASP, VIRMA, VPS11, VPS26B, VPS28, WBP2, WDR12, WDR75, WWC2, XCL2, XPR1, YAF2, YOD1, YWHAZ, ZBTB12, ZBTB37, ZBTB41, ZBTB44, ZC3H11A, ZC3H12C, ZC3H15, ZC3H3, ZFAND1, ZFP41, ZFTRAF1, ZNF202, ZNF281, ZNF34, ZNF395, ZNF444, ZNF446, ZNF526, ZNF576, ZNF579, ZNF580, ZNF628, ZNF641, ZNF654, ZNF7, ZNF706, ZNF784, ZNF831, ZSWIM6, ZW10

Column: Table2.XLSX-SupplementaryTable7_keggsiggene-p_value; Table2.XLSX-SupplementaryTable8_keggsiggene-Gene; DataSheet2.xlsx-SupplementaryTable7_keggsiggene-p_value; DataSheet2.xlsx-SupplementaryTable8_keggsiggene-Gene
Caption: Click here for additional data file
Genes (102): ABL2, ACAD8, AKT1S1, ALKBH8, ALYREF, ANAPC11, AP2S1, ARHGEF11, ARHGEF12, ATM, ATP6V1C1, AZIN1, BOP1, CACNB1, COX6C, CPSF1, CREB1, CXCR4, DARS2, DCAF13, DCTN6, DDX23, DDX6, EEF1D, EHMT2, EIF2AK3, EIF2S2, EIF3G, EIF4A3, EIF4E, ENOPH1, EXOSC4, EXTL3, FKBP14, FTSJ3, GEMIN7, GLS, GSK3A, GSR, HMGA1, HNRNPD, HSF1, HYOU1, ITGAV, KPTN, LAMC1, LAMTOR3, MAPK13, MARS2, MDM4, MRPL13, MRPL54, MRPS23, MRPS7, NAB1, NCSTN, NUP35, NUP62, PABPC1, PDHX, POLR2K, PPP2R1A, PRPF31, PSMC5, PUF60, RDX, RNF2, RPL13A, RPL18, RPL28, RPL30, RPL36, RPL7, RPL8, RPS11, RPS15, RPS19, RPS28, RPS5, RPS9, SEMA4A, SF3B1, SMG7, SMG9, SNRNP70, SNRPD2, SPCS3, SRP68, ST8SIA4, TPR, TRAM1, TSEN34, TSEN54, TUBA1B, U2AF2, UBE2S, USP39, VASP, WDR12, WDR75, YWHAZ, ZC3H11A

Column: Table2.XLSX-SupplementaryTable9_lasso_Coeff-gene; DataSheet2.xlsx-SupplementaryTable9_lasso_Coeff-gene
Caption: Click here for additional data file
Genes (7): DCAF13, EIF4E, FTSJ3, GSR, KPTN, RNF2, UBE2S
